Paper: PMC10908341
Gene lists read by software from the paper's tables and supplementary files (Rummagene). Names were converted to human gene symbols, whatever the organism studied; row order is not kept.

Column: aabc-17-33.nxml-Table_3-Unnamed_0; aabc-17-33.nxml-Table_6-Unnamed_0
Genes (5): CYP2D6 CYP1A2 CYP3A4 CYP2C19 CYP2C9
